Gene lists read by software from the paper's tables and supplementary files (Rummagene). Names were converted to human gene symbols, whatever the organism studied; row order is not kept.

Genes (12): RPL22, ARID1A, PTEN, KRAS, PIK3R1, PIK3CA, ARID5B, PPP2R1A, TP53, CTCF, FBXW7, CTNNB1
Column: oncotarget-09-17093.nxml--Caucasian; oncotarget-09-17093.nxml--BoAA; oncotarget-09-17093.nxml--Unnamed_4
Caption: Excluding variants identified in an unpaired panel of normals, 833,034 mutations were identified including 604,19**2**  Recurrently mutated genes differing by ethnicityGeneTP53PTENPIK3CAARID1AFBXW7CTCFPIK3R1CTNNB1KRASPPP2R1AARID5BRPL22

Paper: PMC5908308
